Paper: PMC7854681 (part 2 of 5)
Source: Rummagene, which extracts columns of genes from supplementary tables. Genes are given as human symbols even where the study used another organism, and not in the table's order.

Column: 41421_2020_238_MOESM7_ESM.xlsx-PostE-EPI-Unnamed_44
Caption: the same cell–cell interactions as EPI–EPI at different stages (Supplementary Fig. S5e and Table **S6**)  Supplementary Table S6
Genes (37): BDNF, BMP2, BMP5, BMP7, BMPR1A, CD38, DDR1, DSC3, DSG2, EFNA3, EFNB3, EPB41L1, EPHA1, EPHA4, EPHA5, FAM3B, FGF8, FGFR4, GDF6, GRPR, IL16, INHBC, JAG1, JAM3, MRC2, NOTCH2, NOTCH3, PDGFD, PTPRR, PTPRS, SEMA3A, SORL1, SORT1, SPN, TNFSF13B, VEGFC, WNT3

Column: 41421_2020_238_MOESM7_ESM.xlsx-PostL-EPI-Unnamed_1
Caption: the same cell–cell interactions as EPI–EPI at different stages (Supplementary Fig. S5e and Table **S6**)  Supplementary Table S6
Genes (18): CCL16, CCL24, CCL25, CCL3, CMKLR2, F10, FGF3, FGF5, GHRH, ICAM2, INHA, NPFFR1, RXFP4, SCT, THPO, TNF, VCAM1, WNT2

Column: 41421_2020_238_MOESM7_ESM.xlsx-PostL-EPI-Unnamed_2
Caption: the same cell–cell interactions as EPI–EPI at different stages (Supplementary Fig. S5e and Table **S6**)  Supplementary Table S6
Genes (16): CCR2, CCR5, CCR9, FAS, FGFR2, FGFR4, FZD1, GHRHR, IL2, MPL, NPVF, RARRES2, RLN3, SCTR, TGFBR3, TNFRSF1B

Column: 41421_2020_238_MOESM7_ESM.xlsx-PostL-EPI-Unnamed_4
Caption: the same cell–cell interactions as EPI–EPI at different stages (Supplementary Fig. S5e and Table **S6**)  Supplementary Table S6
Genes (9): AGT, BMP7, COL4A5, CXCL13, EPHB3, EPO, FGFR2, NOTCH4, TNFRSF13B

Column: 41421_2020_238_MOESM7_ESM.xlsx-PostL-EPI-Unnamed_5
Caption: the same cell–cell interactions as EPI–EPI at different stages (Supplementary Fig. S5e and Table **S6**)  Supplementary Table S6
Genes (10): AGTR2, CD70, CXCR5, DLL4, EFNB1, EPOR, IL25, IL38, PTPRR, SLAMF1

Column: 41421_2020_238_MOESM7_ESM.xlsx-PostL-EPI-Unnamed_7
Caption: the same cell–cell interactions as EPI–EPI at different stages (Supplementary Fig. S5e and Table **S6**)  Supplementary Table S6
Genes (25): ADCYAP1, CADM1, CADM3, CCR10, CD2, CD27, CD40, CD70, COL11A2, COL22A1, COL4A5, COL8A1, EFNA1, EPHA2, EPHA8, EPHB2, GHRH, MADCAM1, PPY, PROS1, QRFP, TNFRSF13B, TNFRSF13C, TNFSF13, WNT3A

Column: 41421_2020_238_MOESM7_ESM.xlsx-PostL-EPI-Unnamed_8
Caption: the same cell–cell interactions as EPI–EPI at different stages (Supplementary Fig. S5e and Table **S6**)  Supplementary Table S6
Genes (22): BMP5, BMP6, CADM1, CCL27, CD40LG, CD58, CD70, CLCF1, CNTF, EFNA4, EFNA5, EFNB1, EPHA8, FZD2, NPY5R, QRFPR, TNFRSF17, TNFRSF1A, TNFSF13, TNFSF13B, TYRO3, VIPR1

Column: 41421_2020_238_MOESM7_ESM.xlsx-PostL-EPI-Unnamed_10
Caption: the same cell–cell interactions as EPI–EPI at different stages (Supplementary Fig. S5e and Table **S6**)  Supplementary Table S6
Genes (16): AGRP, CCK, COL11A2, COL12A1, COL14A1, COL19A1, COL24A1, COL4A3, NAMPT, NGF, NPPA, PROS1, RYK, THY1, TNF, VCAM1

Column: 41421_2020_238_MOESM7_ESM.xlsx-PostL-EPI-Unnamed_11
Caption: the same cell–cell interactions as EPI–EPI at different stages (Supplementary Fig. S5e and Table **S6**)  Supplementary Table S6
Genes (10): AXL, BMP6, CCKAR, FLT4, IL13RA2, MC3R, NPR2, NTRK1, PTPRS, WNT3A

Column: 41421_2020_238_MOESM7_ESM.xlsx-PostL-EPI-Unnamed_13
Caption: the same cell–cell interactions as EPI–EPI at different stages (Supplementary Fig. S5e and Table **S6**)  Supplementary Table S6
Genes (16): BMP2, CCL16, CCL3, COL17A1, COL1A1, COL28A1, COL8A1, CXCL12, FFAR2, INHBC, NTF4, POMC, RSPO1, TNF, TNFSF9, WNT2

Column: 41421_2020_238_MOESM7_ESM.xlsx-PostL-EPI-Unnamed_14
Caption: the same cell–cell interactions as EPI–EPI at different stages (Supplementary Fig. S5e and Table **S6**)  Supplementary Table S6
Genes (14): ACVR2B, CCR1, CXCR4, FZD2, FZD3, GDF10, GDF3, IL13RA2, LGR4, MC5R, NTRK2, SMO, TNF, TNFRSF1A

Column: 41421_2020_238_MOESM7_ESM.xlsx-PostL-EPI-Unnamed_16
Caption: the same cell–cell interactions as EPI–EPI at different stages (Supplementary Fig. S5e and Table **S6**)  Supplementary Table S6
Genes (11): COL19A1, COL21A1, F11R, FN1, GLRA2, ICAM1, ICAM3, JAM3, MDK, PTN, TGFB1

Column: 41421_2020_238_MOESM7_ESM.xlsx-PostL-EPI-Unnamed_19
Caption: the same cell–cell interactions as EPI–EPI at different stages (Supplementary Fig. S5e and Table **S6**)  Supplementary Table S6
Genes (119): ADCYAP1, ADORA1, ADORA2A, ADRB2, ALOX5, AVP, AXL, BDNF, BMP7, BTC, CALCR, CCL16, CCL2, CCL24, CCL3, CCR10, CCR2, CCR7, CD40LG, CD70, CD74, CDH1, CER1, COL11A2, COL21A1, COL24A1, COL28A1, COL5A2, COPA, CRH, CSF1, CSF3, CSPG4, CXADR, CXCR6, EDN2, EFNA1, EFNA2, EFNA4, EGFR, EPHA1, EPHA2, EPHB6, EPOR, ERBB3, ERBB4, EREG, FBN1, FFAR2, FGF17, FGF19, FGFR1, FN1, GALR3, GCG, GDF11, GH1, GHRHR, GLP2R, GPR19, GRN, IAPP, ICAM1, ICAM3, IFNA14, IFNA5, IFNA8, IFNG, IFNW1, IL1B, JAM2, JAM3, KIT, LAMP1, LGALS9, LGR5, LTA, LTBR, MDK, MLNR, MMP2, MST1, MTNR1B, NAMPT, NGF, NGFR, NOTCH2, NPR1, NPR2, NRG1, NRG3, NRP1, NTRK1, OXT, PDCD1, PDGFA, PDGFRA, PLAUR, PLXNB2, PMCH, POMC, PTN, ROS1, RSPO3, SCT, SIRPA, SPN, TFF1, THBS1, TNC, TNFRSF13B, TNFRSF1A, TYRO3, UCN, VCAM1, VTN, WNT3A, WNT4, WNT5A

Column: 41421_2020_238_MOESM7_ESM.xlsx-PostL-EPI-Unnamed_20
Caption: the same cell–cell interactions as EPI–EPI at different stages (Supplementary Fig. S5e and Table **S6**)  Supplementary Table S6
Genes (118): ADCYAP1R1, ADM, ADRB2, AIMP1, ALB, ALOX5AP, AREG, AVPR1A, BMP10, BMP7, BTC, CCL19, CCL26, CCL28, CCR10, CCR2, CCR3, CCR8, CD47, COPA, CRHR2, CSF3R, CXCL16, DPP4, EDNRA, EFNA3, EFNA4, EFNB1, EGFR, ENHO, ENTPD1, EPGN, EPHA1, EPHA2, EPHA3, EPHA4, EPHA7, ERBB4, F11R, FAM3C, FCRL4, FGFR1, FGFR2, FGFR4, FZD1, FZD3, GAL, GAS6, GCG, GDF2, GHR, GHRL, GPI, GPRC5B, GRN, HBEGF, HRH4, IDE, IL15RA, IL17F, IL18, IL1B, IL1RN, IL2, IL24, IL7, ITGAL, JAM3, KITLG, KL, KLRG1, LGR6, LRP1, LSR, LTB, LTBR, MC3R, MCHR1, MICB, MIF, MRC2, MST1R, NAMPT, NGFR, NPPB, NPPC, NRG1, NTF3, OXTR, P2RY6, PDGFC, PDGFD, PDGFRA, PGF, PRLR, PTN, PTPRK, PTPRZ1, RAET1E, RSPO3, SCTR, SEMA4C, SEMA4G, SIGLEC1, SIRPA, SLC1A5, SMO, SORL1, SORT1, SPN, TGFA, TNFRSF1A, TNFSF13B, ULBP1, VEGFB, VIPR1, VIPR2, VSTM1

Column: 41421_2020_238_MOESM7_ESM.xlsx-PostL-EPI-Unnamed_22
Caption: the same cell–cell interactions as EPI–EPI at different stages (Supplementary Fig. S5e and Table **S6**)  Supplementary Table S6
Genes (14): AGT, CCN6, CDH1, COL21A1, COL4A3, COL8A2, EFNA1, ESAM, FN1, GHSR, NPPA, RSPO1, VCAM1, WNT7A

Column: 41421_2020_238_MOESM7_ESM.xlsx-PostL-EPI-Unnamed_23
Caption: the same cell–cell interactions as EPI–EPI at different stages (Supplementary Fig. S5e and Table **S6**)  Supplementary Table S6
Genes (8): AGTR1, EPHA2, ESAM, GHRL, LDLR, LGR6, NPR1, SORL1

Column: 41421_2020_238_MOESM7_ESM.xlsx-PostL-EPI-Unnamed_25
Caption: the same cell–cell interactions as EPI–EPI at different stages (Supplementary Fig. S5e and Table **S6**)  Supplementary Table S6
Genes (30): CD52, CD74, COL17A1, COL27A1, COL4A2, COL6A3, DLK1, DSG1, EPHB2, FGF4, FN1, GHSR, GIP, IL6, KLRG2, LGALS9, MERTK, NGFR, NPR3, NRG1, PDGFB, PLG, PVR, RLN3, RSPO2, RSPO4, SEMA3E, SSTR1, TNF, VWF

Column: 41421_2020_238_MOESM7_ESM.xlsx-PostL-EPI-Unnamed_26
Caption: the same cell–cell interactions as EPI–EPI at different stages (Supplementary Fig. S5e and Table **S6**)  Supplementary Table S6
Genes (29): APP, BMP2, BMP3, BMP4, BMP5, BMP7, CD226, DAG1, DPP4, DSC2, EFNB2, FGFR1, GAS6, HRH1, IL1A, LEAP2, LGR4, NOTCH4, NPPC, NTF4, PDGFRA, PLXND1, RXFP3, SEMA4C, SIGLEC10, SST, TIGIT, TNFSF9, WNT11

Column: 41421_2020_238_MOESM7_ESM.xlsx-PostL-EPI-Unnamed_28
Caption: the same cell–cell interactions as EPI–EPI at different stages (Supplementary Fig. S5e and Table **S6**)  Supplementary Table S6
Genes (8): COL4A1, COL4A4, COL5A1, DPP4, EFNB2, EPHB6, GDF9, TNC

Column: 41421_2020_238_MOESM7_ESM.xlsx-PostL-EPI-Unnamed_29
Caption: the same cell–cell interactions as EPI–EPI at different stages (Supplementary Fig. S5e and Table **S6**)  Supplementary Table S6
Genes (5): BMP6, BMP7, CXCL9, EFNB2, EPHB3

Column: 41421_2020_238_MOESM7_ESM.xlsx-PostL-EPI-Unnamed_31
Caption: the same cell–cell interactions as EPI–EPI at different stages (Supplementary Fig. S5e and Table **S6**)  Supplementary Table S6
Genes (9): BMP8B, COL6A6, EGFR, EPHB6, GPHA2, NPPA, NRG1, NRP1, WNT5A

Column: 41421_2020_238_MOESM7_ESM.xlsx-PostL-EPI-Unnamed_32
Caption: the same cell–cell interactions as EPI–EPI at different stages (Supplementary Fig. S5e and Table **S6**)  Supplementary Table S6
Genes (7): AREG, EFNB3, EPHA6, FZD2, NPR3, PLAUR, VEGFA

Column: 41421_2020_238_MOESM7_ESM.xlsx-PostL-EPI-Unnamed_34
Caption: the same cell–cell interactions as EPI–EPI at different stages (Supplementary Fig. S5e and Table **S6**)  Supplementary Table S6
Genes (8): COL11A2, COL17A1, COL21A1, EFNA1, EPHB2, LGALS9, LGR4, PTGIR

Column: 41421_2020_238_MOESM7_ESM.xlsx-PostL-EPI-Unnamed_35
Caption: the same cell–cell interactions as EPI–EPI at different stages (Supplementary Fig. S5e and Table **S6**)  Supplementary Table S6
Genes (5): EFNB3, EPHA5, GHRL, RSPO3, SORL1

Column: 41421_2020_238_MOESM7_ESM.xlsx-PostL-EPI-Unnamed_37
Caption: the same cell–cell interactions as EPI–EPI at different stages (Supplementary Fig. S5e and Table **S6**)  Supplementary Table S6
Genes (38): CCR1, CD44, CD72, COL10A1, COL4A5, COL6A2, COL7A1, CSF1, DSG1, EDA, EFNA5, EPHA1, EPHA3, EPHA8, EPHB2, FGF2, FGFR1, GAL, HGF, LGALS9, LGR5, NGFR, NTF3, NTSR1, OMD, PLXNB1, PRL, SPP1, TEK, TG, TNC, TNFRSF11B, TNFRSF17, TNFRSF1B, TNFSF13, WNT2, WNT2B, WNT5A

Column: 41421_2020_238_MOESM7_ESM.xlsx-PostL-EPI-Unnamed_38
Caption: the same cell–cell interactions as EPI–EPI at different stages (Supplementary Fig. S5e and Table **S6**)  Supplementary Table S6
Genes (30): ANGPT1, ASGR1, BMP5, BMP6, CCL26, CCR8, CD44, DSC1, EDAR, EFNA3, EFNA5, EPHA7, FGF5, FZD4, GPR151, GRN, HBEGF, NTF3, NTRK2, NTS, PRLR, PTGER4, ROR2, RSPO1, SELE, SEMA4D, SLC7A1, TNFRSF17, TNFSF11, TNFSF13B

Column: 41421_2020_238_MOESM7_ESM.xlsx-PostL-EPI-Unnamed_40
Caption: the same cell–cell interactions as EPI–EPI at different stages (Supplementary Fig. S5e and Table **S6**)  Supplementary Table S6
Genes (11): COL4A6, EPHA3, EPHB1, EPHB4, GNRH2, NOTCH2, NRP1, PDGFRB, PLXNB2, TNF, TNFSF11

Column: 41421_2020_238_MOESM7_ESM.xlsx-PostL-EPI-Unnamed_41
Caption: the same cell–cell interactions as EPI–EPI at different stages (Supplementary Fig. S5e and Table **S6**)  Supplementary Table S6
Genes (10): CELSR2, DLL4, EFNA4, EFNB1, GNRHR, PDGFD, RIPK1, SEMA3A, SEMA4D, TNFRSF11A

Column: 41421_2020_238_MOESM7_ESM.xlsx-PostL-EPI-Unnamed_43
Caption: the same cell–cell interactions as EPI–EPI at different stages (Supplementary Fig. S5e and Table **S6**)  Supplementary Table S6
Genes (52): AGRP, BDNF, C3, CADM3, CD200, CD40, CD46, CEACAM1, COL12A1, COL14A1, COL22A1, COL24A1, COL28A1, COL4A3, COL4A4, COL6A6, COL8A1, COL8A2, DLL1, DLL3, DLL4, DSC2, DSG2, EFNA2, EFNA3, EFNA4, EFNA5, EPHA1, EPHA4, EPHB3, FGF5, FGF7, FLT4, GRIN2A, GRIN2B, GRP, IL16, KDR, LAMA3, LGALS9, LRP5, NCAM1, NGFR, NRTN, PECAM1, PROKR2, PTN, RLN3, TGFB1, TGFB2, THY1, VEGFA

Column: 41421_2020_238_MOESM7_ESM.xlsx-PostL-EPI-Unnamed_44
Caption: the same cell–cell interactions as EPI–EPI at different stages (Supplementary Fig. S5e and Table **S6**)  Supplementary Table S6
Genes (42): BDNF, BMP15, BMP5, BMP7, BMPR1A, CADM4, CD200R1, CD38, DSC3, DSG2, EFNA3, EFNB1, EFNB3, EPB41L1, EPHA1, EPHA4, EPHA5, EPHA7, EPHB2, FAM3B, FGFR4, GDF6, GRIN2B, GRIN2C, GRPR, HAVCR2, IL16, JAG1, MC4R, MC5R, NOTCH2, NOTCH3, NTRK2, PROK2, PTPRS, RXFP1, SELE, SEMA3A, SORT1, TNFSF13B, VEGFB, VEGFC

Column: 41421_2020_238_MOESM4_ESM.xlsx-Glycolysis-OXPHOS-specific-Unnamed_1
Caption: general, naïve pluripotency-related genes were downregulated (Fig. 4a; Supplementary Fig. S4a, Tables S2 and **S3**)  Supplementary Table S3
Genes (12): ALDH1B1, ATP12A, DLAT, GCK, NDUFA1, NDUFA2, NDUFB3, PCK2, PDHA1, PDHB, SUCLA2, TPI1

Column: 41421_2020_238_MOESM4_ESM.xlsx-Glycolysis-OXPHOS-specific-Unnamed_2
Caption: general, naïve pluripotency-related genes were downregulated (Fig. 4a; Supplementary Fig. S4a, Tables S2 and **S3**)  Supplementary Table S3
Genes (14): ADH5, ATP6AP1, ATP6V0A4, ATP6V0E1, ATP6V1B1, ATP6V1E1, DLD, ENO3, FH, NDUFA8, NDUFB9, PC, PFKM, PFKP

Column: 41421_2020_238_MOESM4_ESM.xlsx-Glycolysis-OXPHOS-all-Glycolysis_related_genes
Caption: general, naïve pluripotency-related genes were downregulated (Fig. 4a; Supplementary Fig. S4a, Tables S2 and **S3**)  Supplementary Table S3
Genes (45): ACSS1, ACSS2, ADH4, ADH5, ADH7, ALDH1A3, ALDH1B1, ALDH2, ALDH3A1, ALDH3A2, ALDH3B1, ALDH7A1, ALDH9A1, ALDOB, DLAT, DLD, ENO1, ENO2, ENO3, FBP1, FBP2, G6PC1, G6PC2, G6PC3, GALM, GAPDH, GAPDHS, GCK, GPI, HK1, HK2, HKDC1, LDHA, LDHAL6B, PCK2, PDHA1, PDHB, PFKL, PFKM, PFKP, PGK1, PGM1, PGM2, PKLR, TPI1

Column: 41421_2020_238_MOESM4_ESM.xlsx-Glycolysis-OXPHOS-all-OXPHOS_related_genes
Caption: general, naïve pluripotency-related genes were downregulated (Fig. 4a; Supplementary Fig. S4a, Tables S2 and **S3**)  Supplementary Table S3
Genes (70): ACLY, ACO1, ATP12A, ATP4A, ATP4B, ATP6AP1, ATP6V0A1, ATP6V0A4, ATP6V0B, ATP6V0D1, ATP6V0D2, ATP6V0E1, ATP6V0E2, ATP6V1A, ATP6V1B1, ATP6V1C1, ATP6V1C2, ATP6V1E1, ATP6V1E2, ATP6V1F, ATP6V1G1, ATP6V1G3, COXFA4, COXFA4L2, DLAT, DLD, FH, IDH2, IDH3B, LHPP, MDH2, NDUFA1, NDUFA10, NDUFA12, NDUFA2, NDUFA5, NDUFA6, NDUFA7, NDUFA8, NDUFA9, NDUFB1, NDUFB10, NDUFB11, NDUFB3, NDUFB4, NDUFB5, NDUFB7, NDUFB8, NDUFB9, NDUFC1, NDUFC2, NDUFS1, NDUFS3, NDUFS5, NDUFS7, NDUFV1, NDUFV2, NDUFV3, OGDH, OGDHL, PC, PCK2, PDHA1, PDHB, PPA1, SDHC, SDHD, SUCLA2, SUCLG2, TCIRG1

Column: 41421_2020_238_MOESM4_ESM.xlsx-Naïve-primed-all-Naïve_genes
Caption: general, naïve pluripotency-related genes were downregulated (Fig. 4a; Supplementary Fig. S4a, Tables S2 and **S3**)  Supplementary Table S3
Genes (16): DNMT3L, ESRRB, JAK3, KLF17, KLF2, KLF5, LIFR, NANOG, NR5A2, PRDM14, SOX15, STAT3, TBX3, TFCP2L1, ZFP42, ZFP57

Column: 41421_2020_238_MOESM4_ESM.xlsx-Naïve-primed-all-Primed_genes
Caption: general, naïve pluripotency-related genes were downregulated (Fig. 4a; Supplementary Fig. S4a, Tables S2 and **S3**)  Supplementary Table S3
Genes (11): EOMES, EVX1, FGF2, FOXA2, GSC, MIXL1, NODAL, PRDM14, SALL2, SFRP2, TBXT

Column: 41421_2020_238_MOESM4_ESM.xlsx-Naïve-primed-specific-Unnamed_2
Caption: general, naïve pluripotency-related genes were downregulated (Fig. 4a; Supplementary Fig. S4a, Tables S2 and **S3**)  Supplementary Table S3
Genes (7): ESRRB, KLF17, KLF5, NR5A2, SOX15, TBX3, TFCP2L1

Column: 41421_2020_238_MOESM8_ESM.xlsx-DEGs-Unnamed_1
Caption: 866 and 743 specifically upregulated in pig and monkey, respectively (Fig. 6b; Supplementary Table **S7**)  Supplementary Table S7
Genes (605): AADAT, AASS, ABCA12, ABCB1, ABCB10, ABCC2, ABCG2, ABHD5, ACAD10, ACADL, ACAT1, ACOT13, ACOX1, ACP4, ACSF3, ADAD1, ADAM8, ADAM9, ADAMTS8, ADIPOR2, AEBP2, AFAP1L1, AFAP1L2, AGA, AGPAT2, AICDA, AIF1, AIFM1, ALDH1A2, ALDH1L2, ALDH3B1, ALDH4A1, AMMECR1, AMOTL2, AMT, ANG, ANKRA2, ANKRD13A, ANKRD22, ANLN, ANO6, ANXA1, APPL2, AQP9, ARF6, ARG1, ARGFX, ARHGEF5, ARID5A, ARL15, ARL5A, ARL8B, ARPC2, ARSA, ARSJ, ART3, AS3MT, ASB4, ASPG, ASS1, ATF3, ATP13A2, ATP6AP1, ATP6V0B, ATP6V0D1, ATP6V0E1, ATP6V1A, ATP6V1C1, ATP6V1C2, ATP6V1E1, ATP6V1G3, ATP8A1, ATP8B3, AVIL, B3GNT2, B3GNT3, B4GALNT2, BATF3, BAX, BCKDHA, BEST2, BICDL2, BLCAP, BLNK, BMPR1B, BTBD10, BTBD2, BTK, C2CD2, CALHM5, CAP1, CAPG, CASQ2, CBS, CCDC68, CCL1, CD86, CDA, CDC42EP1, CDKN1A, CEACAM6, CEBPG, CELA1, CELA2A, CHAC1, CIDEA, CISD3, CLDN4, CLDN7, CLDN8, CLEC16A, CLIC1, CLIC2, CLN6, CLN8, CMBL, CMKLR2, CMPK1, CNKSR1, CPB2, CPNE9, CPOX, CPPED1, CPXM2, CREBL2, CREG1, CRELD2, CSRNP1, CST6, CSTB, CTH, CTSK, CTSZ, DAB2, DAPP1, DAZAP2, DAZL, DDIT3, DEGS2, DEPDC7, DHRS11, DLD, DLX3, DLX4, DNAJC3, DNM2, DRAM2, DSC2, DSCAM, DSG3, DTNBP1, DUSP23, ECH1, ECM1, ELF1, ELMO3, ENDOD1, EPB41L4A, EPOR, EPPK1, ERBB4, EREG, ESRRA, ESRRG, ESYT2, EZR, F2RL1, FAAH, FADS3, FAM151A, FAM177A1, FAM76A, FAS, FBXO32, FBXO8, FCER1G, FCHO2, FDXR, FETUB, FGD4, FHIT, FLAD1, FLNB, FLNC, FLVCR2, FMR1NB, FOSL2, FOXRED2, FRMD4A, GALM, GALNTL6, GBA1, GBX1, GCA, GCNT1, GCNT3, GCSH, GDPD2, GDPD3, GGA1, GGT6, GJB3, GLRA3, GLRB, GNB4, GNG12, GNPDA1, GNPTAB, GOSR1, GOT1, GPD1L, GPR160, GPRC5C, GRHL1, GRIPAP1, GRK5, GRM8, GRP, GRTP1, GTSF1, GTSF1L, HBB, HERPUD1, HEXB, HIGD1A, HK2, HMGN4, HNMT, HOOK2, HPCAL4, HS1BP3, HSD11B2, HSD17B14, HSPA4L, ICAM1, IFI35, IFIH1, IL17B, IL1RN, IL6, IMPDH1, INPP4A, IRAK4, IRF6, IRF7, ISCA2, ITGA2B, ITIH2, ITPKA, ITPRID1, ITSN1, KDM4C, KIF13B, KIFC3, KLC4, KLF17, KPNA7, KRCC1, KREMEN2, KRT32, KRT8, KYAT1, LAD1, LAMP2, LARP1B, LASP1, LBH, LGALS1, LGALS2, LGALS3, LGALS4, LGMN, LHB, LIMK2, LIPE, LIPH, LPAR3, LPCAT3, LPP, LRP10, LRP2, LRRC41, LRRFIP1, LTO1, LYN, MAFG, MAN2B1, MAPK11, MAPT, MASP2, MBD2, MCFD2, MCOLN1, MCOLN2, MDM2, MEP1B, METRNL, MFAP5, MFSD8, MGLL, MGMT, MGST1, MICALL2, MID2, MIOX, MKNK1, MOG, MOGAT1, MORC4, MOS, MPP1, MPZL2, MSLN, MSN, MSRA, MSRB3, MST1R, MSX2, MTHFD2, MTUS1, MUC16, MXD3, MXD4, MYBPC3, MYL3, MYL5, MYOF, NCAM1, NCCRP1, NCF1, NDUFB11, NDUFV1, NECAB3, NEU1, NFKBIB, NLRP1, NOCT, NOX3, NPAS1, NPC1, NPEPPS, NPPB, NSDHL, NSMAF, NT5DC1, NUAK2, NUDT18, NUPR1, NUS1, OCLN, OGFR, OPLAH, OPTN, OSBPL11, OSBPL1A, OSBPL8, OSGIN1, OSTF1, OTULIN, P2RX4, P2RY2, P4HA2, PAFAH2, PAPLN, PARD6B, PARP2, PAWR, PC, PCGF5, PDCD7, PDGFC, PDIA5, PDLIM1, PDLIM5, PECAM1, PGM2, PGM5, PGPEP1, PHLDA3, PHYH, PHYHD1, PIGA, PIGH, PIP4K2C, PITX1, PIWIL2, PKP3, PLA2G10, PLAC8, PLBD1, PLCD3, PLEKHF1, PLEKHF2, PLEKHM2, PLP2, POF1B, POLD4, POU2F3, PPAT, PPIF, PPM1F, PPP1R14B, PPT1, PRAP1, PRKCD, PRR19, PRRG2, PRUNE1, PSMB9, PSTPIP2, PTGES, PTGR3, PTGS2, PTK2B, PTPN3, PTPN6, PWWP2A, RAB24, RAB32, RABGAP1, RAP1A, RARB, RDH10, RENBP, RGL1, RGN, RHOBTB2, RHOQ, RIMKLB, RIN3, RIT1, RNASE10, RNF166, RORB, RPIA, RPP21, RPS6KC1, RRAD, RRAS, RRAS2, RUFY3, S100A16, S100A6, S100A7, S100Z, SACM1L, SCIN, SCPEP1, SDCBP2, SDF2L1, SEC22A, SEMA4B, SERAC1, SERPINA1, SERPINB10, SERPINB5, SERPINB8, SERTAD3, SFN, SFTA2, SGIP1, SGPP2, SH3BP5, SH3GL1, SH3TC1, SH3TC2, SHCBP1, SHTN1, SIAH2, SIRAL2, SLC10A1, SLC12A6, SLC15A1, SLC16A11, SLC25A32, SLC25A33, SLC25A44, SLC26A4, SLC28A3, SLC2A2, SLC31A2, SLC35E4, SLC35F5, SLC35H1, SLC36A2, SLC37A1, SLC38A7, SLC46A1, SLC46A3, SLC49A3, SLC49A4, SLC5A7, SLC61A1, SLC7A7, SLPI, SMAGP, SMPD3, SMPX, SMTNL1, SNX1, SNX13, SNX18, SNX2, SNX3, SNX30, SNX8, SOAT1, SPAG1, SPNS1, SPSB1, SQLE, SRGAP1, SRM, ST14, ST6GALNAC1, ST6GALNAC2, STARD3, STAT2, STK10, STS, STX19, STX4, STX8, SULT1E1, SUMF2, SUOX, SUSD4, SVIP, SYCP1, SYCP3, SYNGR1, SYPL1, TAF7L, TAGLN2, TAP1, TCIRG1, TCP11L2, TDRD1, TDRD5, TET1, TFAP2B, TFAP2C, TFEB, TIMP3, TINAGL1, TJP3, TKTL1, TLN2, TMBIM1, TMCO2, TMEM184C, TMEM192, TMEM205, TMEM213, TMEM38A, TMEM59, TMEM61, TMEM79, TMEM9B, TMPPE, TNFRSF10A, TNFRSF19, TNNC2, TP53INP1, TRADD, TRIB3, TRIM10, TRIM15, TRIM29, TRIM34, TRIML2, TRPM4, TSPAN1, TTC17, TTC19, TTC38, TTC7A, TUBB6, TXNDC16, TXNDC5, TYRO3, UBASH3B, UBE2Q2, UBE2S, UPP1, UTRN, VAMP8, VEGFA, VGLL3, VSIG1, WDR72, WDR76, WFDC3, WNT6, XKRX, XPNPEP2, ZBTB10, ZBTB17, ZDHHC12, ZDHHC7, ZFP57, ZMAT3, ZNF184, ZNF185, ZNF654

Column: 41421_2020_238_MOESM8_ESM.xlsx-DEGs-Unnamed_3
Caption: 866 and 743 specifically upregulated in pig and monkey, respectively (Fig. 6b; Supplementary Table **S7**)  Supplementary Table S7
Genes (741): AADAT, AASS, ABCA7, ABCC3, ABCD1, ABCG1, ABHD12B, ACER3, ACHE, ACVR1, ACVRL1, ADAM2, ADAMTS16, ADAMTS18, ADAMTS20, ADAMTSL4, ADCY6, ADCY7, ADGRF1, ADGRG1, ADGRL3, AEBP1, AGPAT4, AGXT, AIG1, AKT1, ALDH3B1, ALG10, ALOX12, AMOTL1, AMZ2, ANGPT4, ANKRD22, ANKRD52, ANKS6, ANO5, ANXA1, ANXA3, AQP9, ARAP2, ARHGAP22, ARHGAP23, ARHGAP45, ARID3A, ARL11, ARSB, AS3MT, ASAP3, ASB16, ASGR1, ATP6V0E2, AVPI1, AXIN2, AXL, B3GLCT, B4GALT1, BACE2, BCL2L2, BDH1, BHLHE40, BID, BIVM, BTBD3, BTN2A2, C1QTNF6, CA12, CAB39L, CAMK2A, CAP2, CAPN2, CARD14, CARD6, CAT, CAVIN3, CCDC82, CCDC88C, CCKAR, CCL2, CCL27, CCN1, CCNE1, CCNG2, CCR1, CCR2, CCR3, CCR7, CD226, CD274, CD40, CD47, CD59, CD81, CD99L2, CDC42BPB, CDC42EP2, CDH5, CDIPT, CDK2, CDK5R1, CELSR1, CERCAM, CERK, CGA, CHKA, CHML, CHMP4C, CHRD, CHRM5, CHST14, CLDN1, CLDN19, CLEC1A, CLIP4, CMKLR1, CMTM7, CNKSR1, CNPY4, CNTNAP2, COL4A2, COL5A1, COL5A2, COL6A3, COL7A1, COTL1, CPEB2, CPXM1, CRABP1, CRABP2, CRACD, CREB3L1, CREB3L2, CREG1, CRIM1, CRISPLD2, CSF3R, CSGALNACT1, CSRP2, CST6, CST7, CTNNAL1, DAB2IP, DCLK2, DDHD1, DHRS7, DISC1, DLK1, DLX6, DNAH5, DNAH7, DNAJC4, DNASE2, DOCK5, DOCK8, DOCK9, DRAM1, DSE, DSG4, DUSP10, DUSP2, EBF1, ECM1, EEF2K, EEFSEC, EEIG2, EGFR, EGR1, EIF2AK2, ELOVL2, EMILIN2, EMP1, EMX2, ENC1, ENTPD4, ENTREP1, EPAS1, ERAP1, EVI5L, FAM111A, FAM169A, FAM177A1, FAM184A, FAM43A, FAM78A, FAM89A, FAT2, FBN1, FBXL16, FBXL2, FBXL5, FBXO32, FBXO4, FCRL5, FEM1A, FGF1, FGF7, FGF9, FHL2, FIBIN, FKBP11, FKBP7, FLVCR2, FMO4, FMR1, FNDC3A, FOSB, FOSL1, FOXO4, FOXP2, FYN, GAA, GABRA1, GABRP, GADD45G, GAL, GAL3ST1, GALNS, GALNT2, GALT, GATA4, GBP1, GBP2, GBP7, GCK, GCM1, GCNT1, GCNT2, GDAP1, GJA5, GLIPR1L1, GLP1R, GNAI1, GNG12, GPC1, GPD1L, GPR137, GPR32, GPR85, GPR87, GPRASP1, GPSM1, GRAMD2A, GRID2, GRIN2A, GTPBP3, GYS1, HACD1, HACE1, HAGHL, HAS3, HEBP2, HEG1, HEXIM1, HGF, HIF3A, HIP1R, HIPK2, HMCN1, HMGA2, HMGN4, HSD17B2, HSPA4L, HTRA1, ICAM1, ICAM4, IDS, IFI30, IFIT2, IFIT3, IFNAR2, IFNGR2, IGDCC4, IGFBP3, IGSF10, IGSF6, IGSF8, IGSF9, IL10RA, IL13RA1, IL1R1, IL1RAP, IL1RN, IL2RB, IL33, ILDR2, INHBA, IRF7, IRF8, IRF9, IRGQ, IRS1, IRX2, ISM2, ITGA1, ITGA2, ITGA3, ITGA5, ITGB4, ITGB6, ITPKA, ITPR2, ITPRID2, ITPRIPL1, ITPRIPL2, JADE3, KAZALD1, KBTBD6, KCNH8, KCNJ11, KCNJ15, KCNK5, KCNMA1, KCNQ1, KCNQ4, KCTD12, KCTD14, KIAA1549, KIF3A, KIF3C, KLHL5, KRT2, KRT23, KRT7, KRT80, KSR1, LAIR1, LAIR2, LAMA2, LAMC2, LAYN, LDLRAD2, LGALS3, LGALS3BP, LGI2, LGMN, LHB, LHFPL6, LHX2, LIFR, LINGO4, LIPG, LOXL1, LOXL4, LRP8, LRRC32, LRRC8A, LRRC8C, LRRK1, LRRN4, LXN, LZTR1, LZTS1, MAGI3, MAMDC2, MAN1A2, MAN1C1, MANEA, MAP7D1, MAPK8IP2, MAPKAPK2, MAST4, MAVS, MBNL1, MBNL2, MBNL3, MCCC2, MDFI, MDFIC, MED12L, MEST, METTL8, MFAP5, MFHAS1, MGAT1, MGAT5, MGMT, MGST3, MLLT1, MMP3, MND1, MOCS1, MORC4, MPZ, MRGPRX1, MSN, MSRB2, MST1R, MTHFR, MTMR8, MTSS2, MYBBP1A, MYL3, MYLK, MYO18B, MYO1D, MYO7A, NAP1L5, NAV1, NCAM1, NCOR2, NECTIN1, NEDD4, NEDD9, NET1, NEURL1, NFIL3, NHLH2, NHS, NIN, NINJ1, NLRC5, NOD1, NOTUM, NOVA1, NPAS3, NPEPL1, NPHP3, NPPB, NQO2, NR2F2, NR3C2, NR6A1, NRK, NRP2, NTF4, NUAK1, NUDT17, NUDT22, NUDT7, NUP210, NXPH4, OLFML1, OPN1SW, OPTC, ORAI2, OSBPL10, OSMR, OTUB2, P2RY4, P4HTM, PABPC4L, PADI1, PAMR1, PARD3B, PARP9, PARVA, PCOLCE, PDE4A, PDE6H, PDGFRL, PDLIM3, PDZD2, PEAR1, PECAM1, PENK, PGF, PHF19, PHKA1, PHKA2, PHLDB2, PHYH, PIGR, PIK3CD, PIP5KL1, PITPNM1, PITX1, PKP1, PKP3, PLA2G10, PLA2G4A, PLAAT3, PLAAT4, PLAC9, PLAGL1, PLAU, PLCB2, PLEK2, PLEKHA6, PLEKHG6, PLK2, PLP2, PLPBP, PLS1, PLSCR4, PNKP, PNLIPRP2, PNMA1, PNPLA2, PON2, PON3, POSTN, PPARG, PPFIBP2, PPM1H, PPP1R15A, PPP3CA, PRDM1, PREX1, PRKCE, PRKCH, PRLR, PRR15, PRR9, PSMB3, PSMB9, PSME1, PTPRM, PTPRU, PYGL, RAB15, RAB27A, RAB31, RAB6B, RAP2C, RARRES1, RASA1, RASGEF1B, RASSF10, RASSF6, RB1, RBM24, RBMS3, RCBTB2, RCN1, RCOR2, RGL1, RGS16, RGS19, RIPOR2, RND3, RNF144A, RNF157, RNF213, RNF217, RP2, RTL8C, RTN2, RTTN, RUNX1, S100A3, S100A5, S100A9, S1PR1, S1PR2, SAA1, SAA4, SACK1E, SAMD4A, SAT1, SAXO6, SCARA3, SCARF2, SCML1, SCN2A, SCN8A, SCUBE3, SDC3, SDF4, SEC24D, SELENON, SEMA3C, SEMA5A, SEMA7A, SERINC2, SERPINB12, SERPINB9, SERPINE1, SERPINF1, SERTAD4, SGSH, SGTB, SH3GL1, SH3TC1, SHC1, SHOX2, SHROOM1, SIL1, SIPA1L2, SIX4, SLC10A1, SLC12A9, SLC15A1, SLC15A3, SLC16A11, SLC16A4, SLC25A4, SLC26A2, SLC27A1, SLC27A2, SLC2A1, SLC2A10, SLC31A2, SLC36A4, SLC39A13, SLC43A3, SLC46A1, SLC4A8, SLC67A1, SLC75A1, SMPD3, SMTNL1, SMYD2, SNX27, SOX9, SP6, SPAG1, SPDEF, SPINK2, SPMAP2, SPMIP8, SPN, SPTBN2, SPTLC3, SREBF1, SRPX2, SSBP4, SSH3, ST3GAL5, ST6GALNAC4, ST8SIA4, STARD4, STARD9, STAT6, STK10, STOML3, STOX2, SVIL, SYNGR1, SYNPO, TAFA1, TAGLN, TANC2, TAP1, TAP2, TBC1D10A, TBC1D2B, TBL1X, TCEA3, TCF21, TCIRG1, TDRKH, TENT5A, TFPI, TG, TGFB3, TGFBI, TGFBR2, TGM2, THAP6, THSD4, TIMP1, TIMP3, TINAGL1, TLCD3A, TLE2, TLN1, TLR5, TMC6, TMED3, TMEM132A, TMEM141, TMEM154, TMEM184B, TMEM185B, TMEM204, TMEM42, TMEM43, TMEM45A, TMEM51, TMEM52, TMEM64, TMPRSS11B, TMT1A, TMX1, TMX3, TNFAIP2, TNFAIP3, TNFRSF19, TNFRSF1B, TNFSF18, TOMM34, TOR2A, TP63, TPCN1, TRAF3, TRAF3IP3, TRAK1, TRAM2, TREX1, TRIM21, TRIM9, TRO, TRPV2, TRPV6, TSC22D1, TSKU, TTC12, TTC28, TTC38, TWIST1, TXNRD3, UAP1L1, UBQLN2, UBXN11, UPK1A, UPRT, USP13, VAMP5, VASH1, VCL, VEGFA, VEGFB, VGLL1, VTN, WDR64, WDR72, WDR90, WNT3, WNT7A, WNT8B, XPR1, XYLB, YDJC, ZBED1, ZBTB47, ZC3HAV1, ZCCHC24, ZCCHC3, ZDHHC13, ZER1, ZFAT, ZFHX4, ZFP90, ZFPM2, ZIM2, ZNF362, ZNF382, ZNF395, ZNF518B, ZNF521, ZNF536, ZNF664

Column: 41421_2020_238_MOESM8_ESM.xlsx-DEGs-Unnamed_4
Caption: 866 and 743 specifically upregulated in pig and monkey, respectively (Fig. 6b; Supplementary Table **S7**)  Supplementary Table S7
Genes (444): A4GALT, AADACL3, ACBD6, ACE2, ACOX2, ACSL3, ADAM19, ADAT2, ADD3, ADM, AHR, AHSP, AIFM2, AKR1B10, ALOX5AP, ANKH, ANKRD29, ANKRD33B, ANXA9, APBB1, APBB1IP, APOA1, APOC3, AQP11, ARHGEF16, ARHGEF3, ARL10, ARL4C, ARL4D, ARRDC4, ARRDC5, ASAP2, ASRGL1, ATP11A, ATP12A, ATP1A1, ATP6V0D2, ATP6V1B1, ATP8B1, AUTS2, BCL7A, BCO1, BIRC7, BLZF1, BMPR1A, BSPRY, BTBD8, BTG3, CACNA1D, CADM1, CALML4, CAMK2N1, CAMKK1, CAPN5, CARMIL1, CASTOR2, CBR4, CBY2, CCDC9, CD53, CDH1, CDX1, CDX2, CECR2, CENPQ, CFAP52, CHAC2, CHDH, CHN1, CHP2, CHST8, CLC, CLDN22, CLIC5, CLPS, CNN3, CNR2, COL6A6, CPN1, CRLF1, CTPS2, CTSB, CTSH, CYTH1, DAAM2, DAPK1, DBF4B, DCUN1D3, DDIT4L, DENND2C, DENND4B, DHRS3, DLG3, DMXL2, DNAH12, DNAH3, DNAJB5, DNAJC1, DNAJC15, DNMT3A, DNMT3B, DNMT3L, DOCK4, DPPA4, DPPA5, DSC1, DTNB, DUSP1, DUSP16, DYNC2LI1, DYNLRB2, DYNLT2B, ECHDC2, EDA2R, EDN3, EFNA4, EFR3B, EIF4E1B, ELMOD1, ELOVL7, EML3, EMP2, EN2, EPB41L1, EPB41L5, EPHX3, ERF, ERGIC1, EXOC2, EXPH5, FAM110B, FAM171A1, FBXL20, FBXO31, FCGR1A, FCGR2B, FGF12, FGF18, FKBP6, FLVCR1, FOXR1, FRMD4B, FRRS1, FUCA2, FUNDC1, FXYD4, FZD4, GADD45B, GAK, GALR1, GAST, GCLC, GDF15, GDPD5, GFPT2, GGA2, GIPC2, GJA1, GK, GMPR, GPR156, GPT2, GSDMD, GSR, GSTO1, HAND1, HAUS8, HECA, HIC2, HNF4A, HORMAD1, HOXC10, HOXC13, HSD17B11, HSF2BP, HTRA2, ICA1, ICOSLG, IER3, IGDCC3, IGF2R, IGFBP2, IGFBP6, IL17F, IL18, IL1B, INHA, INPP5D, ITGB7, ITPKC, JADE2, JARID2, JMY, KAT2B, KCND1, KCTD1, KDM5B, KIAA0232, KIAA0513, KIRREL2, KIT, KLF7, KLHDC9, KLHL17, KMO, KMT5B, L2HGDH, LAMA1, LAMB1, LAMC1, LAPTM4B, LARP7, LCORL, LDB1, LHFPL4, LHFPL5, LHPP, LLGL2, LRATD2, LRFN1, LRIG1, LRIG3, LRRC36, LYST, MAPK7, MCCC1, MDGA1, MEF2A, MERTK, MMP9, MOGAT2, MORN2, MRPL39, MRPS9, MRS2, MUC15, MYBL2, NACAD, NAGA, NANOG, NECTIN2, NFKB2, NID2, NKAIN4, NKD2, NKPD1, NLRP12, NLRP2, NMI, NOL12, NR1D2, NR2C1, NR2E3, NR5A2, OLFM2, OOEP, OPRD1, OSBPL5, OTUD1, OTX2, P2RX6, PACSIN3, PAN3, PCBD2, PCDH1, PCMTD1, PCSK6, PDCD4, PDHA1, PDHB, PGAP1, PHTF2, PIH1D2, PIM1, PIWIL4, PKD1L2, PLEKHA2, PLEKHH2, PLLP, POLR3C, POU5F1, PPT2, PRCP, PRDM4, PRIM1, PRKAA2, PRKCI, PRKD3, PROCR, PRPS1, PRRG4, PRRX2, PRSS23, PRSS8, PSME4, PTGFRN, PTGR1, PTPN22, PTPRD, PYCARD, PYGO1, QPCT, RAB25, RAB37, RAB3IP, RAB5C, RAD18, RALBP1, RAPGEF5, RASA3, RBM46, RBPMS2, REEP1, RGS2, RIBC1, RIC3, RLF, RNASE9, RNF187, RNFT2, RNGTT, ROCK2, RPP25, RPS6KA1, S1PR5, SALL4, SATB2, SCD, SCGB1A1, SCN1B, SCNN1A, SCTR, SELPLG, SEMA3F, SERPINE2, SERTAD1, SFT2D2, SH3BP4, SH3GL2, SHB, SHPRH, SIPA1L3, SLC12A3, SLC12A7, SLC13A5, SLC15A2, SLC23A2, SLC25A21, SLC25A26, SLC25A29, SLC25A5, SLC34A2, SLC41A2, SLC44A1, SLC47A1, SLC4A11, SLC4A5, SLC5A6, SLC68A1, SLC7A3, SLCO2B1, SNAPC3, SNCG, SNRK, SNX11, SPATA22, SPATA7, SPRED1, SPRY2, SPSB4, SRGN, SRXN1, STAP2, STEAP3, STK38, STMN3, STOM, SUCLA2, SULF2, SUSD3, SUSD6, SYNJ1, SYT17, SYTL2, TBC1D30, TBCC, TCF15, TCF7L1, TESC, TET2, TGIF2, TIGD3, TMEM135, TMEM160, TMEM176B, TMEM185A, TMEM187, TMEM220, TMEM37, TMEM45B, TMPRSS2, TNNI3, TOB1, TP53I3, TP53INP2, TPRG1, TRIAP1, TRIM38, TRIM50, TRIM63, TRPV5, TTC39B, TTF1, TXNIP, UBXN7, UBXN8, UGCG, ULK1, USF3, USP1, WDR25, WWC2, YBX2, ZBTB3, ZBTB44, ZCCHC2, ZFP64, ZKSCAN4, ZMYND8, ZNF189, ZNF208, ZNF219, ZNF280A, ZNF343, ZNF383, ZNF532, ZNF584, ZNF609, ZNF691, ZNF703, ZNF710, ZNF789, ZNF792, ZYG11A
